Paper: PMC8856606
Gene lists read by software from the paper's tables and supplementary files (Rummagene). Names were converted to human gene symbols, whatever the organism studied; row order is not kept.

Column: Data_Sheet_1.xlsx-Supplemental_Table_4-Unnamed_7
Caption: al., 2019; Erlangsen et al., 2020. Criteria to define these disorders are listed in **Supplementary Table 1**  Click here for additional data file
Genes (92): ADAMTS17 ADGRV1 ASB3 C7orf57 CACNA2D3 CARTPT CD22 CD226 CHST8 CLVS1 CMTM5 CMTM8 CNTNAP5 CRPPA CSMD2 CXCR4 CYP7B1 DOCK4 DYNC1I1 EEF1AKMT2 EIF4E3 EPHA3 ERBB4 FCN2 FCRL5 FKBP15 FSTL5 GABRA4 GPC6 GRAMD1A HACE1 HHAT IL19 IZUMO3 KCNA2 KCND2 KIF12 KLHL1 L3MBTL4 MAMSTR MAP4K4 MCTP2 MUC12 NAA16 NLRP3 NPAS3 NPY2R NR2C2 NSG2 NWD1 OAT OPCML OR10G7 OR10W1 OR13F1 OR8D4 PAK5 PAPPA2 PCDH7 PGBD5 PITPNM3 PLPPR5 PLVAP PPP1R2 PRDM14 PRDM5 PRICKLE2 PTPRS RAB3GAP1 RASSF8 SEC61G SEMA3A SLC16A14 SLC67A1 SLC9A3 SLCO1B1 SLCO3A1 STC1 STXBP1 SYNPR SYT6 THBS2 THSD7B TMEM163 TMOD2 TPRA1 UBXN4 ULK4 YTHDC2 ZNF398 ZNF487 ZRANB3
